Paper: PMC4913267
Source: Rummagene, which extracts columns of genes from supplementary tables. Genes are given as human symbols even where the study used another organism, and not in the table's order.

Column: srep27864.nxml--Genes
Genes (14): NLRP3 MEFV PTGS2 AIM2 CD40LG NOD2 IL1B CCL2 PYDC1 IL18 IL6 IL12A CASP5 CCL7
